Gene lists read by software from the paper's tables and supplementary files (Rummagene). Names were converted to human gene symbols, whatever the organism studied; row order is not kept.

Genes (5): COL1A1 RUNX2 LPL FABP4 GAPDH
Column: Data_Sheet_1.docx-0-Target_Gene
Caption: for rat PPAR-γ, C/EBP-α, FABP4, LPL, ALP, RUNX2, COL1A1, and GAPDH are listed in **Supplementary Table 1**  Click here for additional data file

Paper: PMC8017136
